Paper: PMC12015319
Source: Rummagene, which extracts columns of genes from supplementary tables. Genes are given as human symbols even where the study used another organism, and not in the table's order.

Column: 41419_2025_7524_MOESM8_ESM.docx-0-Kinase
Genes (105): ABR ADK AGK AK2 AK3 AK4 AK5 AKAP8L AKT2 ALDH18A1 ATM BCR BRD4 BRSK2 CAMK4 CASK CDK11A CDK12 CDK6 CDKN1B CIT CKS1B CMPK1 COASY CSNK1A1 CSNK2A2 CSNK2B DCAF1 DCAKD DCK DCLK2 DGUOK DLG1 DTYMK EFNB3 EIF2AK2 EIF2AK4 ETNK1 FCSK GALK1 GNE HGS HK1 IGF1R IGF2R ILKAP KSR1 LIMK1 MAP2K6 MAP3K4 MAP4K4 MAPK10 MAPK12 MAPK14 MAPK7 MAPKAPK2 MAPKAPK3 MARK2 MARK3 MAST2 MVK NAGK NEK9 NRBP1 OBSCN PAK3 PAPSS1 PASK PDK1 PDK3 PDPK1 PDXK PGM2L1 PIK3C2A PIK3C2B PIP4K2A PIP5K1A PPIP5K2 PRKAB1 PRKACA PRKACB PRKAR1A PRKAR2B PRKCI PRKD2 PRKRA PRP4K RASSF2 ROCK1 RPS6KA1 RPS6KA3 SCYL3 SHPK SPEG SRPK1 SRPK2 STK26 TAB1 TOP1 TP53RK TRIM24 TTN UCK2 WNK1 YES1

Column: 41419_2025_7524_MOESM9_ESM.docx-0-Kinase
Genes (76): AAK1 AK1 AKAP13 AKT1 AKT3 CAD CALM1 CAMK2D CAMKV CDC42BPB CDK1 CDK16 CDK2 CDK5 CKB CPNE3 CSK CSNK2A1 DCLK1 EPHB2 FN3K FN3KRP GAK GUK1 HK2 ILK KALRN MAP2K1 MAP2K2 MAP2K4 MAPK1 MAPK3 MAPK8 MTOR NADK2 NME1 NME2 OXSR1 PAK1 PAK2 PANK4 PBK PFKL PFKM PFKP PGK1 PI4KA PIK3R4 PIP4K2B PKIA PKM PKN1 PKN2 PMVK PPP1R9B PRKAA1 PRKAG1 PRKAR2A PRKDC PRPS1 PRPS2 PTK2 PTK7 RAF1 ROCK2 SCYL1 SCYL2 SEPHS1 SLK SRC STK39 STK4 TKFC TRIM28 TRIO YWHAZ
